Paper: PMC11635202
Gene lists read by software from the paper's tables and supplementary files (Rummagene). Names were converted to human gene symbols, whatever the organism studied; row order is not kept.

Column: jtd-16-11-7866-supplementary.pdf-0-DCUN1D5
Genes (212): CLGN, BCL10, DDB2, FBXL5, ASB11, FBXO27, FBXO22, ELOB, KLHL13, DTX3L, CBLB, HCK, HERC4, TRIM6, HERC2, FZR1, ERLEC1, AUP1, DZIP3, H2BC17, CTR9, H2BC11, GABARAP, FBXW9, HACE1, FBXO32, ISG15, H2BC13, BRCA2, ASB12, EDEM2, CALR3, FBXL7, KLHL20, KLHL35, SOCS3, CALR, ATG7, HERC3, H2BC6, H2BC5, FBXW11, FZD4, EDEM3, BRCA1, KEAP1, KLHL24, UHRF1, KLHL11, HERC6, KLHL21, HECTD1, ANAPC5, FBXO44, JKAMP, TRAIP, DERL1, FBXL20, HERC1, KBTBD12, ASB14, FBXW5, BFAR, FBXL15, BTRC, ERLIN2, FBXO21, DERL2, FAF1, KCTD7, KBTBD8, ASB3, FBXO4, HERPUD1, H2BC9, KCTD6, ANKRD13B, FBXL19, H2BC8, HECTD2, CBL, H2BC4, H2BC15, FBXW8, FBXW12, FBXO30, BARD1, FBXO6, ASB5, CDC73, ERCC8, BAG6, CUL5, DERL3, IFI27, AMFR, FBXL3, CDC16, KBTBD13, HLTF, BLMH, HUWE1, FBXL16, CANX, ASB16, KLHL41, FBXO40, H2BC1, KLHL3, FZD8, ASB9, FBXO15, BRCC3, HERC5, FBXW2, HSPA5, ASB7, CCNF, DNAJB2, CDC26, FBXO9, FBXO2, HLA-A, HECW2, ANAPC1, ASB13, FBXO10, DCAF1, ASB10, FBXO31, ANAPC13, KLHL25, DET1, H2BC12, ANAPC4, ITCH, ERLIN1, ASB17, ANAPC7, KLHL42, FAM8A1, KLHL2, ANKZF1, GLMN, FBXL8, ASB2, FBXL12, BABAM2, EDEM1, FBXL18, CDC34, HECTD3, FBXL13, CUL3, ANAPC2, ANAPC10, FZD5, ASB4, KLHL5, FBXO11, CNOT4, ASB1, CAV1, ASB8, CUL2, ELOC, H2BC3, CBLL2, FOXRED2, KBTBD6, FBXL4, BCAP31, ASB15, GAN, FBXO38, DNAJC10, DDX3X, GPS2, ECPAS, ASB6, DNAJB9, ASB18, FBXO17, ANAPC11, CDC27, FBXL22, KLHL22, H2BC14, FBXW7, FBXW4, H2BC10, FAF2, HSP90B1, CDC20, CUL7, CDC23, KBTBD7, FBXO41, KLHL9, BIRC2, FZD6, FBXW10, FBXL14, CUL1, CCDC47, FBXO7, BTBD1, BTBD6, ARIH2, H2BC7, AREL1, CBFB

Column: jtd-16-11-7866-supplementary.pdf-0-USP35
Genes (207): NFKB1, DTX4, USP17L20, FBXO5, MARCHF10, USP17L10, USP17L13, HSPA4, HECTD4, UFM1, DTX2, USP17L12, USP17L29, UBAP2, MKRN3, TRIM7, AKT1, ATXN2, HNRNPK, FBXL2, USP31, UBASH3A, RNF38, RANGAP1, BMI1, PARP1, MAEA, USP17L11, MARCHF11, UBLCP1, MYC, HSPA1A, USP17L3, USP43, RIGI, RPS3, VAPB, SNCAIP, RMND5A, CHMP2B, SNCA, CACUL1, USP53, GSK3B, DNAJA1, RNF128, IKBKB, RFWD3, HSP90AB1, ANKIB1, IKBKG, PDZRN3, NEURL1B, DTX3, CHUK, UBTD2, CACYBP, ATM, FAU, PFN1, MSL2, USP45, ANXA11, SPOP, FBXO45, USP17L22, SIRT2, USP17L24, HDAC6, ARRB2, MARCHF3, SMAD7, HNRNPA2B1, RNF166, USP17L17, USP17L21, DCTN1, USP17L15, MARCHF4, SOD1, URM1, SAE1, FBXO3, RMND5B, KCMF1, USP17L30, TRIM28, PTEN, FEM1A, UBL7, RACK1, MAP3K7, RNF167, TRIM65, DCST1, USP17L27, ARK2C, CRBN, STAMBP, ZNRF4, EGFR, RAD23B, CDKN2A, USP27X, PPIL2, RNF170, ZSWIM8, UBL3, PLK1, TRIM24, RC3H2, TUBA4A, TSG101, USP17L28, CCNB1IP1, NBR1, C9orf72, PML, USP17L19, PIAS4, MAP1LC3B, TRIM2, NFKBIA, TRIM22, ZNF598, FEM1C, NDFIP1, TRIM47, USP17L25, EPS15, SUMO4, MATR3, USP50, PARK7, MID1, PELI2, ZUP1, USP39, USP42, AMBRA1, UBASH3B, TRIM8, NEURL3, DTX1, USP29, ZRANB1, UBAP2L, TRIM23, HIF1A, UBR7, PINK1, UBFD1, UBL5, TOLLIP, TRIM33, CDKN1A, DCUN1D1, CAND1, BRAP, STAM, TRPC4AP, RNF169, CLU, PRNP, USP17L1, RING1, USP17L26, RIPK1, UBTD1, OTUD7B, MARCHF9, RNF180, USP54, NUB1, HNRNPH1, CDK1, PIAS1, COMMD1, HSPA1B, ATG3, UBE2QL1, CXCR4, UBXN7, RNF149, AXIN1, USP17L18, UFC1, CDKN1B, MTOR, FEM1B, CUL9, NEURL1, MKRN2, HSPA9, BIRC3, MAPT, ATG12, MAP3K1, COPS6, SETX, USP17L5, USP51, CCNB1, UBXN1, COPS5, NEURL2, ERBB4

Column: jtd-16-11-7866-supplementary.pdf-0-LEO1
Genes (210): RAG1, RAD18, PSMA3, MEX3C, SKIC8, RPS27A, MDM2, RNF10, PSMB5, RFFL, PLAA, OBI1, RNF25, SMURF1, RNF34, RSPO4, NCCRP1, MKRN1, NEDD4L, PSMC2, PELI3, PSMA7, PJA2, PEX14, LGR4, TMUB1, PSMB11, NFE2L2, PRKN, MAN1A1, PSMB8, RNF115, LGR5, RNF40, SELENOS, PSMA2, PSMD14, RSPO3, SVIP, RSPO2, RNF26, MTA1, RNF141, PSMD3, SPSB2, RNF5, PARP10, NAE1, PEX13, PSMD4, SKP2, RNF31, SGTA, PSMD9, RNF4, SYVN1, SPSB1, LRRC41, RNF41, PEX10, SH3RF1, RNF122, PSMD5, RNF138, OTULIN, PSMB9, SKP1, PAF1, RNF168, LMO7, RNF186, TNFAIP3, PEX12, PSMF1, SH3RF2, RNF111, RNF14, STT3B, RNF175, RNF133, RNF152, PRPF19, LRP6, RSPO1, PSMD8, RNF208, PSMA8, LNX1, PJA1, PSME1, PRKDC, RTF1, PSMD10, PEX2, RNF182, TOPORS, SHARPIN, HSP90AA1, TAF1, PSMD12, RNF20, PELI1, PSMB6, RLIM, SMURF2, RNF213, TGFB1I1, RNF146, RNF123, PSMB2, SEC61B, PSMA6, RNF130, OS9, PCNA, RAD51, LRP5, RNF103, SPSB4, PSMC6, RCHY1, MYLIP, NPLOC4, TMEM67, RNF135, NPEPPS, MAN1B1, RNF114, RNF8, PSMD6, RHBDD2, PSMB3, THOP1, SH3RF3, RNF13, RNF144B, SEM1, NFX1, MAGEL2, NMI, MARCHF7, RNF7, PSMC5, MARCHF5, RRAGA, PSMC1, PPIA, PSMB7, SEL1L, PSMB10, PSMC4, RNFT1, MGRN1, RNF181, PSMB4, RNF187, PTPN22, OTUB2, OTUB1, SIAH2, PSMD7, LRSAM1, RNF6, RNF19A, SOCS1, RNF112, PEX5, MIB2, RBX1, PSME3, PSMA5, SASH1, PSMB1, PSMA1, RNF19B, LNPEP, RNF43, PSMD13, STUB1, SIAH1, RBCK1, RNF121, PSME4, PSME2, LRR1, PSMD1, LONRF1, RNF144A, RNF11, RNF220, LGR6, RNF217, TMUB2, LTN1, RBBP6, NEDD4, PSMD2, TMEM129, PSMD11, LRRK2, RNF183, RNF216, RNF157, MARCHF6, RNF126, PSMA4, SHPRH, PSMC3, RNF185, NOD2

Column: jtd-16-11-7866-supplementary.pdf-0-MID2
Genes (204): GGA3, PTTG1, CCT5, MAP1LC3A, SENP1, SPRTN, EPM2A, USP17L7, TNFAIP1, TGFBR1, G3BP1, CCT2, TOP2A, CHCHD10, MDM4, TRIM59, ATP5F1A, RNF113A, CLTC, HNRNPDL, UBXN2A, HSPBP1, JUN, TUBB4B, TOM1, TRIM15, HSPB1, H2AC20, FANCI, TAB2, BCL2, RANBP9, DCAF12, KLHDC2, IRAK1, JADE2, DNMT1, POLH, LRPPRC, RABGEF1, ASCC2, KPNB1, BAG2, KCTD13, HDAC1, COPS3, SPOPL, KLHL15, HTT, SPTLC1, CCND1, WDR26, WDR48, SGK1, SOCS2, BIRC7, RPL11, MAVS, SMAD3, COPS4, NUCLEOLIN, PABPC1, FBXL6, NOSIP, TRIM26, N4BP1, FOXO1, C10orf90, TNF, USP17L8, CCNE1, POLR2A, SIGMAR1, SPG11, TRIM3, CDK5, TAF15, DDI2, SIAH3, PAN2, ANG, ZSWIM2, DAXX, BUB3, BECN1, RPL23, CASP8, FIG4, EEF2, ARRDC1, TFRC, APOBEC3G, DDA1, ANKRD13D, UBAP1L, PTBP1, ENO1, FAAP20, HNRNPC, SFPQ, PRPH, DCAF13, OGT, XRCC5, RELA, NPM1, RC3H1, USP17L23, DDRGK1, TUBA1B, XRCC6, GAPDH, ARMC8, STAM2, KLHL8, HNRNPF, PPARGC1A, TRIM48, VIM, DIABLO, CSNK2A1, SIRT1, MFN2, DHX9, HNRNPU, SENP2, HIPK2, RB1, ESR1, CHEK2, RPL4, FANCD2, NSMCE1, PCBP2, NEK1, CSNK1A1, PHGDH, SRC, UBAC2, NEMF, IRF2BP1, YWHAQ, INSIG1, GABARAPL1, APP, HNRNPM, TRIM45, USPL1, VPS36, IRF2BPL, ANKRD13A, CDK2, IRF3, RNF145, KLHL12, KLHDC10, PPP2CA, YWHAE, TRIML1, APPBP2, PPP1R11, FBH1, TRIM16, KCTD10, GCN1, HSPD1, PEDS1-UBE2V1, RPL5, TRIM35, ARRB1, COPS8, VPS28, PIN1, HNRNPA3, PKM, NEURL4, RPS20, FBXO25, NEFH, NDFIP2, DCAF5, RPN1, TIA1, DCAF8, SMAD2, RANBP2, NSFL1C, ANKRD9, MALT1, TAX1BP1, PRPF8, PPP2R1A, EEF1A1, CCT8, PIAS2, GABARAPL2, TCP1, AURKA, ALS2, RUVBL2, EP300, FASN, TUBB, FBXL17

Column: jtd-16-11-7866-supplementary.pdf-0-TPP2
Genes (211): USP34, UBQLN1, UBXN8, UBL4A, UBE4B, USP7, MUL1, TRAF2, USP16, TRIM21, SQSTM1, USP4, UCHL5, UBE2N, UBB, UMOD, USP30, UIMC1, TARDBP, UBE2Q1, CBLC, DTL, TRIM63, ARIH1, UBE3D, UBE3A, CUL4A, USP13, UBE2D3, UBE2V2, TRIM68, UBE2D2, UBD, ZNRF3, NEDD8, UBQLN4, CTNNB1, UBE2H, USP3, UNKL, TRIM44, USP15, UBE2W, UBQLN2, DDB1, UBE2A, UBE2E1, TRIM25, USP12, UBE2M, UBA2, UBE2J2, RNF139, BAP1, USP10, USP26, USP9X, USP8, USP2, USP14, UBE2D4, UBE2L3, TRIM11, TRAF4, TRIM71, MARCHF8, TRAF3IP2, WNT3A, UBE2V1, USP9Y, USP38, USP25, UBE2E2, USP20, UBE2G1, TRAF1, UCHL3, HECW1, USP40, USP33, RNF2, WWP1, WAC, CBLL1, USP6, WSB1, COP1, UBR3, TRIM13, TRAF6, UBA52, UBXN4, UBE2E3, MYCBP2, UBE2G2, OPTN, WNT1, USP21, HNRNPA1, YOD1, HGS, TRIM56, UCHL1, MIB1, UBE3C, UBE2J1, USP37, UBE2D1, USP19, CUL4B, UBE2B, UBR4, UBE2L5, UBE2U, TRAF3, USP46, TRIM37, TRIM36, TRIM32, UBA1, UBE2T, TRIM17, UBE2I, SUMO3, UBE2Q2, UBE2O, UBE2F, VHL, UBOX5, USP1, USP48, TRIM4, UBA6, HSPA8, UBE2L6, UBE2S, CHFR, FUS, TRIM62, USP24, TRIM41, TRIM69, USP18, USP44, UBR5, ZBTB16, MARCHF2, G2E3, TRAF5, CYLD, USP28, UBA5, SUMO2, TRIM52, TRIM9, USP32, TBK1, UBE2NL, ZYG11B, UBXN10, TRAF7, TRIM39, UBE2C, TRIP12, UBAC1, XIAP, TRIM31, UBR1, UBE3B, UBA3, TRIM5, TRIM50, UBA7, SUMO1, UBE2Z, ATXN3, RNF125, USP49, USP36, TRIM38, FANCL, TRIM58, UBR2, UBAP1, UBE4A, USP47, ADRM1, WWP2, GRN, UBE2R2, USP22, RAD23A, UBE2K, USP11, NHLRC1, TP53, UBC, ZNRF1, UFL1, WFS1, UFD1, MARCHF1, VCP, USP5, TTC3, USP17L2, ZNRF2, BIRC6, ZFP91, UHRF2, TRIM27

Column: jtd-16-11-7866-supplementary.pdf-0-TUFM
Genes (205): ASCC3, H2AX, CHD4, GRWD1, MAPK1, ANXA2, MCL1, UFSP2, CASP3, PRAME, ACLY, BAG5, HSPA6, IQUB, E2F1, KAT5, MINDY3, SPART, USP17L4, AKTIP, SYNCRIP, SENP6, PDCD6IP, GLE1, PRMT5, ILF3, TP53BP1, KIF5A, STAT1, YPEL5, DCAF16, VPS35, RPS6, DCAF10, GPS1, IVNS1ABP, BST2, PABPC4, RPS4X, MDC1, DCUN1D3, RPL7A, GPR37, MAD2L1, AR, PACRG, SLC25A13, RYBP, DCUN1D5, HNRNPH2, PGAM5, ERCC6, ATG5, CKS1B, ANAPC16, CREBBP, ZFAND2B, H2AC18, PRKAR1A, RBBP4, COPS7A, SF3B3, AIMP2, EGF, DDX5, AIFM1, RPA2, DDX17, MAPK3, PRAMEF6, LMNA, WASHC1, CCT6A, NOTCH1, ELAVL1, RPS3A, OTUD4, SLC25A3, MCM7, PON2, ATP1A1, WRNIP1, NONO, RPL6, WDTC1, COPS2, MTHFD1, DCAF7, UBQLN3, COPA, UPF1, CCT3, MED8, VDAC1, PIAS3, EWSR1, UBXN6, KCTD5, XPO1, E4F1, PON1, H2BC21, MOCS3, LZTR1, SMAD1, SCAF4, RHOA, TAB1, H4C1, RPL7, CSNK2B, NOP56, CCT7, EIF3A, IARS1, PRMT1, KLHL18, KLHL7, TPI1, SENP3, MOV10, FBL, CALCOCO2, RAN, SND1, AURKB, CFTR, EPRS1, CDT1, SMN1, RAB7A, H2AC4, GRB2, TUBA1A, MAPK14, POLD1, RPS10, MAGED1, STAT3, UNC13A, ABL1, EIF2S1, ABRAXAS1, RPS2, OTUD3, DNM1L, MYH9, GID8, NLRP3, WDR77, VCPIP1, SMAD4, KLHDC3, SLC25A5, RPS8, LMNB1, RUVBL1, YWHAZ, HDAC2, GNL3, DCAF15, RPLP0, IGF2BP3, TUBB3, HNRNPD, TUBB2A, RPS15A, CCAR2, RPS9, KCTD17, SART3, HNRNPL, EIF3F, RPS7, TRIM34, APC, DNAJA2, RIPK2, FBXO42, MAGEC2, BUB1B, OTULINL, EIF3H, MRE11, CHEK1, SPSB3, RPS11, TRIM40, ACTB, MAP1LC3C, TASOR, HSPA1L, KLHDC1, ARRDC4, YBX1, CCT4, FBXO24, OTUD1, MAP3K5, RPL22, FLNA, ZFAND1, RPA1, UBL4B, TOP1

Column: jtd-16-11-7866-supplementary.pdf-4-Unnamed_0
Genes (5): PRKDC, DNMT1, IRAK1, BUB1B, CHEK1
